Paper: PMC8285176
Gene lists read by software from the paper's tables and supplementary files (Rummagene). Names were converted to human gene symbols, whatever the organism studied; row order is not kept.

Column: BMRI2021-9978651.nxml--Gene
Caption: s. The primers of GAPDH, COX-2, P65, MMPs, and cartilage markers were shown in **Table 1**  The primer sequences for RT-PCRGAPDHCOX-2P65MMP1MMP13ACANCOL2a
Genes (5): MMP13 GAPDH MMP1 PTGS2 ACAN
